Paper: PMC11320852
Gene lists read by software from the paper's tables and supplementary files (Rummagene). Names were converted to human gene symbols, whatever the organism studied; row order is not kept.

Column: 12974_2024_3195_MOESM2_ESM.xlsx-Sheet1-Table_S1_Primer_sequences_used_for_qRT-PCR
Genes (7): ADAM10, APP, BACE1, BDNF, IL10, IL6, PSEN1
